Paper: PMC9128263
Gene lists read by software from the paper's tables and supplementary files (Rummagene). Names were converted to human gene symbols, whatever the organism studied; row order is not kept.

Column: 12014_2022_9357_MOESM2_ESM.xlsx-S1-Unnamed_1
Caption: to the ProteomeXchange Consortium (http://proteomecentral.proteomexchange.org) via the iProX partner repository with the data identifier PXD031**2**  Additional file 2: Quantitative proteins in ESCC and Control groups
Genes (230): A1BG, A2M, ABRACL, ADAMTS13, ADAMTSL4, AFM, AGA, AHSG, ALCAM, ALDOA, ALDOB, AMBP, ANPEP, APCS, APMAP, APOA1, APOA2, APOA4, APOB, APOC1, APOC3, APOC4, APOD, APOE, APOF, APOH, APOL1, ATRN, B2M, BASP1, BCHE, BLVRB, BRD10, BTD, C1QA, C1QB, C1QC, C1R, C2, C3, C4B, C5, C6, C8A, C8B, C8G, C9, CA1, CA2, CALD1, CAP1, CAT, CCL5, CD14, CD163, CD44, CD5L, CDH1, CDH13, CDH2, CDH5, CFD, CFHR5, CFL1, CLU, CNTN1, COL18A1, COL6A3, COLEC11, COMP, CORO1A, CP, CPB2, CPN1, CPN2, CRISP3, CRTAC1, CST3, CTSD, DBH, DCD, DSG2, DSP, EFEMP1, ENO1, F10, F11, F5, F9, FCGR3A, FCGR3B, FCN2, FCN3, FETUB, FGA, FGB, FLNA, FN1, GAPDH, GC, GLIPR2, GNPTG, GP1BA, GP5, GP6, GPLD1, GPX3, GSTP1, H1-4, H2AC12, H4C8, HABP2, HBA2, HBD, HEG1, HGFAC, HLA-A, HP, HPR, HPX, HRG, HSPA5, HSPG2, HYAL1, ICOSLG, IGFALS, IGFBP3, IGFBP5, IGFBP6, IGFBP7, IGK, IL1RAP, ISLR, ITGB1, ITIH1, ITIH2, ITIH3, ITIH4, JCHAIN, KLKB1, KNG1, LBP, LCP1, LDHB, LPA, LTF, LYVE1, LYZ, MARCO, MASP1, MASP2, MBL2, MEGF8, MMP2, MMRN1, MPO, MYH9, NRP1, ORM1, ORM2, PARK7, PCOLCE, PCSK9, PDLIM1, PF4, PFN1, PGAM1, PGK1, PGLYRP2, PI16, PKM, PLEK, PLG, PLTP, PON1, PPIA, PRDX2, PRDX6, PRG4, PROZ, PTGDS, PTPRG, QSOX1, RAB11A, RAP1A, RBP4, ROBO4, ROCK2, S100A8, S100A9, SAA1, SAA2-SAA4, SELENOP, SERPINA1, SERPINA3, SERPINA5, SERPINA6, SERPINC1, SERPIND1, SERPINF2, SERPING1, SH3BGRL3, SHBG, SOD1, SPARC, SPP2, TBCA, THBS4, TIMP2, TKTL1, TLN1, TMSB4X, TNC, TNXB, TPI1, TPM3, TPM4, TTR, TUBA1B, TUBB, TUBB1, UBE2V1, UBE2V2, VASN, VASP, VIM, VTN, VWF, YWHAZ, ZYX

Column: 12014_2022_9357_MOESM2_ESM.xlsx-S2-Unnamed_1
Genes (68): ABRACL, AFM, ALDOA, APOA1, APOC1, APOH, BASP1, BCHE, BLVRB, CA1, CA2, CALD1, CAP1, CAT, CFHR5, CFL1, CORO1A, DCD, DSP, ENO1, FN1, GAPDH, GP6, GSTP1, HBA2, HBD, HEG1, HP, IGFBP7, JCHAIN, LDHB, LTF, MPO, MYH9, PARK7, PDLIM1, PFN1, PGAM1, PGK1, PKM, PLEK, PON1, PPIA, PRDX2, PRDX6, RAB11A, RAP1A, S100A8, S100A9, SAA1, SERPINA1, SERPINA5, SERPINA6, SH3BGRL3, SOD1, TBCA, TKTL1, TLN1, TNC, TPI1, TPM3, TPM4, TUBA1B, TUBB1, UBE2V1, UBE2V2, VIM, YWHAZ
